Paper: PMC7693098
Gene lists read by software from the paper's tables and supplementary files (Rummagene). Names were converted to human gene symbols, whatever the organism studied; row order is not kept.

Column: ANA-88-1043-s001.docx-4-Gene
Caption: LDL‐C, triglycerides, and ApoB (N per SNP‐lipid association = 14,004 to 295,826; see Supplementary **Table S1**)  Appendix S1. Supporting information  Click here for additional data file
Genes (6): ANGPTL3, HMGCR, PCSK9, NPC1L1, LPL, APOB
